Paper: PMC13606663
Gene lists read by software from the paper's tables and supplementary files (Rummagene). Names were converted to human gene symbols, whatever the organism studied; row order is not kept.

Column: v1.xml-Table_1-Gene
Genes (6): SLC47A2, SLC22A3, SLC29A4, SLC22A2, SLC22A1, SLC47A1
